Paper: PMC4394950
Gene lists read by software from the paper's tables and supplementary files (Rummagene). Names were converted to human gene symbols, whatever the organism studied; row order is not kept.

Column: mmr-11-06-4197.nxml--Genes
Caption: of 127 DEGs were identified, of which 58 were downregulated and 69 were upregulated (**Table I**)  Differentially expressed genes in pediatric allergic asthmaDownregulated genesGPIMLXIPTPP1NEU1ACTN1LAMP1MYOFGLB1NFKB1ACP2M6PRHGSNATUpregulated genesUTP14AKLHL23EFCAB11NUCKS1FIP1L1MBD4PPFIBP1INHBCPPARAEZRCDC42BPAINVSBMP2KRREB1DMP1
Genes (27): ACP2, ACTN1, BMP2K, CDC42BPA, DMP1, EFCAB11, EZR, FIP1L1, GLB1, GPI, HGSNAT, INHBC, INVS, KLHL23, LAMP1, M6PR, MBD4, MLXIP, MYOF, NEU1, NFKB1, NUCKS1, PPARA, PPFIBP1, RREB1, TPP1, UTP14A
